Gene lists read by software from the paper's tables and supplementary files (Rummagene). Names were converted to human gene symbols, whatever the organism studied; row order is not kept.

Genes (17): CCL2, CD14, FADD, HMGB1, IFNAR1, IFNAR2, IL10, IL6, LY96, NGFR, S100B, TLR3, TLR4, TLR7, TNFRSF10B, TNFRSF25, TNFSF10
Column: 213_2018_Article_5153.nxml--Gene
Caption: then chloroform was added to each tube followed by mixing on table rocker for **1**  Primer sequences for RT-PCRCaspase 8CD14DR3DR4DR5FADDFasHMGB1IFNAR1IFNAR2IFNβIFNγIFNγR1IFNγR2IKKβIL-10IL-1βIL-6MCP1MD-2NGFRRAGES100BTLR3TLR4TLR7TNFαTRAILβ-Actin

Paper: PMC6646093
